Paper: PMC8211691
Gene lists read by software from the paper's tables and supplementary files (Rummagene). Names were converted to human gene symbols, whatever the organism studied; row order is not kept.

Column: 41467_2021_23900_MOESM7_ESM.xls-Sheet1-Unnamed_1; 41467_2021_23900_MOESM7_ESM.xls-Sheet1-Unnamed_3
Caption: metabolism (Fig. 2a, b, Supplementary Figs. 3 and 4, and Supplementary Data 2 and **5**)  Supplementary Data 4
Genes (297): A2ML1, ABCA3, ACADVL, ACLY, ACO1, ACP2, ACSS1, ACTB, ACTG1, ACTN4, AFG2B, ALDH1A2, ALDH2, ALDH3A2, ALDOA, ALPL, ANK3, ANKRD13D, ANXA5, AP2S1, APBA1, APRT, AQP9, ARF1, ARF5, ARPC5, ATIC, ATP1A3, ATP1B1, ATP2A1, ATP6V1E1, AXIN1, B4GAT1, BAZ2B, BDH1, BLVRB, BMPER, C1GALT1, CA3, CADPS, CALR, CALU, CARS2, CBR1, CCT3, CCT4, CCT5, CCT6B, CCT7, CCT8, CD63, CELSR2, CFL1, CHI3L1, CHIT1, CISD1, CLTC, CMPK1, CNDP2, COL4A6, COPE, CPSF1, CREB3L4, CRYAB, CRYZ, CSK, CSRP2, CTNNB1, CYB5A, DCXR, DGKQ, DHX16, DPYD, DYNC2H1, ECD, ECE1, ECE2, EEF1A2, EEF1D, EEF2, EIF3B, EIF4A2, EIF5A, ENO1, ENTPD3, EPRS1, ERGIC1, ERP29, FAH, FASN, FAT1, FBP1, FCN1, FHL2, FKBP7, FLNC, FLRT1, FRYL, FUBP3, G6PD, GANAB, GAPDH, GART, GDI1, GFPT1, GGT1, GLUD1, GMPS, GNAQ, GOLGA5, GPX4, GRIA1, GSTM1, GSTM2, GSTM4, GSTT1, GUF1, H1-0, H2AC1, H2BC14, H3-3A, H4C3, HADHA, HIP1, HK1, HMCN1, HNRNPA2B1, HSD17B8, HSP90AA1, HSP90B1, HSPA1B, HSPA5, HSPA8, HSPB1, HSPD1, HSPH1, IDH1, ILF2, IPO11, IPO9, ITGA4, ITGA6, ITGB1, LAMA4, LAMB1, LAMC1, LGR5, LIPF, LMAN1, LRPAP1, MCM3AP, MDH1, MDH2, MINPP1, MTAP, MYH1, MYH8, MYL12B, MYO9A, NACA, NDRG3, NDUFS1, NME2, NOL9, NOP56, NPC1, NPEPPS, OLA1, P4HB, PABPC1, PAICS, PAMR1, PARK7, PDIA6, PGD, PGK1, PHGDH, PIK3C2A, PLA2G3, PLS3, PLSCR1, PLXDC2, PMP2, POLR1A, PPIB, PPP2R5D, PRDX1, PRDX3, PSMA3, PSMA6, PXDN, QDPR, RAB1B, RAB6A, RALA, RAN, RAP1B, RDH11, RDH14, RDX, REEP5, RPGR, RPL10A, RPL12, RPL13, RPL19, RPL22, RPL23A, RPL31, RPL4, RPLP0, RPLP2, RPS12, RPS14, RPS15A, RPS16, RPS18, RPS19, RPS2, RPS20, RPS25, RPS26, RPS27A, RPS3A, RPS5, RPS8, RTN1, SCAMP1, SEC61A2, SEPHS2, SERPINB10, SERPINB2, SERPINB3, SERPINB4, SERPINB6, SERPINB9, SFPQ, SLC25A5, SLC25A6, SLC3A1, SLC5A7, SLC8B1, SNAPC4, SND1, SNRPD3, SNU13, SNX2, SNX6, SOD1, SPEN, SPTAN1, SPTBN1, SRCAP, ST13, SUB1, SUCLA2, SULF2, SYNCRIP, TAF2, TAGLN2, TAGLN3, TALDO1, TDRD1, TGFBI, THUMPD1, TLN1, TMED10, TMOD3, TMPRSS11D, TMPRSS9, TNNI2, TNNT2, TPD52L2, TPI1, TPM1, TRIO, TTN, TUBA1C, TUBB4B, UBC, UBE2D3, UBE2V2, UPK1A, USH2A, USP14, USP54, UTY, VAMP3, VAT1L, VCL, VLDLR, VNN1, VWF, YWHAE, ZNF449, ZNF595, ZNF91

Column: 41467_2021_23900_MOESM5_ESM.xlsx-Total_Identified_Proteins-Unnamed_10
Caption: a heterogeneous population with proteins typically featured for microvesicles, exosomes, and exomeres40 (Supplementary Fig. **2**)  Supplementary Data 2
Genes (301): A2ML1, ABCA3, ACADVL, ACLY, ACO1, ACP2, ACSS1, ACTB, ACTG1, ACTN4, AFG2B, ALDH1A2, ALDH2, ALDH3A2, ALDOA, ALPL, ANK3, ANKRD13D, ANXA5, AP2S1, APBA1, APRT, AQP9, ARF1, ARF5, ARPC5, ATIC, ATP1A3, ATP1B1, ATP2A1, ATP5F1A, ATP5F1B, ATP5PB, ATP6V1E1, AXIN1, B4GAT1, BAZ2B, BDH1, BLVRB, BMPER, C1GALT1, CA3, CADPS, CALR, CALU, CARS2, CBR1, CCT3, CCT4, CCT5, CCT6B, CCT7, CCT8, CD63, CELSR2, CFL1, CHI3L1, CHIT1, CISD1, CLTC, CMPK1, CNDP2, COL4A6, COPE, CPSF1, CREB3L4, CRYAB, CRYZ, CSK, CSRP2, CTNNB1, CYB5A, DCXR, DGKQ, DHX16, DPYD, DYNC2H1, ECE1, ECE2, EEF1A2, EEF1D, EEF2, EIF3B, EIF4A2, EIF5A, ELOB, ENO1, ENTPD3, EPRS1, ERGIC1, ERP29, FAH, FASN, FAT1, FBP1, FCN1, FHL2, FKBP7, FLNC, FLRT1, FRYL, FUBP3, G6PD, GANAB, GAPDH, GART, GDI1, GFPT1, GGT1, GLUD1, GMPS, GNAQ, GOLGA5, GPX4, GRIA1, GSTM1, GSTM2, GSTM4, GSTT1, GUF1, H1-0, H2AC1, H2BC14, H3-3A, H4C3, HADHA, HIP1, HK1, HMCN1, HMCN2, HNRNPA2B1, HSD17B8, HSP90AA1, HSP90B1, HSPA1B, HSPA5, HSPA8, HSPB1, HSPD1, HSPH1, IDH1, ILF2, IPO11, IPO9, ITGA4, ITGA6, ITGB1, LAMA4, LAMB1, LAMC1, LGR5, LIPF, LMAN1, LRPAP1, MCM3AP, MDH1, MDH2, MINPP1, MTAP, MYH1, MYH8, MYL12B, MYO9A, NACA, NDUFS1, NME2, NOL9, NOP56, NPC1, NPEPPS, OLA1, P4HB, PABPC1, PAICS, PAMR1, PARK7, PDIA6, PGD, PGK1, PHGDH, PIK3C2A, PLA2G3, PLS3, PLSCR1, PLXDC2, PMP2, POLR1A, PPIB, PPP2R5D, PRDX1, PRDX3, PSMA3, PSMA6, PXDN, PYCR3, QDPR, RAB1B, RAB6A, RACK1, RALA, RAN, RAP1B, RDH11, RDH14, RDX, REEP5, RPGR, RPL10A, RPL12, RPL13, RPL19, RPL22, RPL23A, RPL31, RPL4, RPLP0, RPLP2, RPS12, RPS14, RPS15A, RPS16, RPS18, RPS19, RPS2, RPS20, RPS25, RPS26, RPS27A, RPS3A, RPS5, RPS8, RTN1, SCAMP1, SEC61A2, SEPHS2, SERPINB10, SERPINB2, SERPINB3, SERPINB4, SERPINB6, SERPINB9, SFPQ, SLC25A5, SLC25A6, SLC3A1, SLC5A7, SLC8B1, SNAPC4, SND1, SNRPD3, SNU13, SNX2, SNX6, SOD1, SPEN, SPTAN1, SPTBN1, SRCAP, ST13, SUB1, SUCLA2, SULF2, SYNCRIP, TAF2, TAGLN2, TAGLN3, TALDO1, TDRD1, TGFBI, THUMPD1, TLN1, TMED10, TMOD3, TMPRSS11D, TMPRSS9, TNNI2, TNNT2, TPD52L2, TPI1, TPM1, TRIO, TTN, TUBA1C, TUBB4B, UBC, UBE2D3, UBE2V2, USH2A, USP14, USP54, UTY, VAMP3, VAT1L, VCL, VLDLR, VNN1, VWF, YWHAE, ZNF449, ZNF595, ZNF91

Column: 41467_2021_23900_MOESM8_ESM.xlsx-Integrin_Signaling-Integrin_signaling_pathway
Caption: proteins typically featured for microvesicles, exosomes, and exomeres40 (Supplementary Fig. 2e, f, Supplementary Data 2–**5,**)  Supplementary Data 5
Genes (11): ACTB, ACTG1, ACTN4, ARF1, ITGA4, ITGA6, ITGB1, MYL12B, PIK3C2A, TLN1, VCL

Column: 41467_2021_23900_MOESM8_ESM.xlsx-Integrin_Signaling-Unnamed_2
Caption: proteins typically featured for microvesicles, exosomes, and exomeres40 (Supplementary Fig. 2e, f, Supplementary Data 2–**5,**)  Supplementary Data 5
Genes (16): ACTB, ACTG1, ACTN4, ARF1, ARF5, ARPC5, ITGA4, ITGA6, ITGB1, MYL12B, PIK3C2A, RALA, RAP1B, TLN1, TTN, VCL

Column: 41467_2021_23900_MOESM8_ESM.xlsx-Paxillin_Signaling-Paxilin_signaling_pathway; 41467_2021_23900_MOESM8_ESM.xlsx-Paxillin_Signaling-Unnamed_2
Caption: proteins typically featured for microvesicles, exosomes, and exomeres40 (Supplementary Fig. 2e, f, Supplementary Data 2–**5,**)  Supplementary Data 5
Genes (13): ACTB, ACTG1, ACTN4, ARF1, CSK, ITGA4, ITGA6, ITGB1, PIK3C2A, RALA, RAP1B, TLN1, VCL

Column: 41467_2021_23900_MOESM8_ESM.xlsx-Nrf2_Pathway-NRF2-mediated_oxidative_stress_response
Caption: proteins typically featured for microvesicles, exosomes, and exomeres40 (Supplementary Fig. 2e, f, Supplementary Data 2–**5,**)  Supplementary Data 5
Genes (13): ACTB, ACTG1, CBR1, CCT7, GSTM1, GSTM2, GSTM4, GSTT1, PIK3C2A, PPIB, PRDX1, SOD1, USP14

Column: 41467_2021_23900_MOESM8_ESM.xlsx-Nrf2_Pathway-Unnamed_2
Caption: proteins typically featured for microvesicles, exosomes, and exomeres40 (Supplementary Fig. 2e, f, Supplementary Data 2–**5,**)  Supplementary Data 5
Genes (16): ACTB, ACTG1, CBR1, CCT7, ERP29, GSTM1, GSTM2, GSTM4, GSTT1, PIK3C2A, PPIB, PRDX1, RALA, RAP1B, SOD1, USP14
